Paper: PMC10787177
Gene lists read by software from the paper's tables and supplementary files (Rummagene). Names were converted to human gene symbols, whatever the organism studied; row order is not kept.

Column: mmc6.xlsx-Table_S3-Table_S3_Bait_prey_pairs_involving_detected_altProts
Caption: Supplementary Table S5
Genes (788): MAGEA10, ATG7, NMNAT1, RPL14, ELP6, OBSCN, CCNDBP1, MAPK9, RASL10B, HSD17B3, RPSA, RBFOX1, LDHA, LRG1, OIP5, NECAB2, DHX30, NDUFA13, SIL1, ARHGAP25, HNMT, XRCC6, PITPNC1, JADE2, EXOC8, GJA1, POGLUT1, C1QTNF2, SDC2, MTDH, PROSER2, LIPT1, INHA, MUC20, PIGT, FOXP2, SOX2, INSL5, TRIM23, TP53, DCAF8, COMMD2, TMC6, METTL22, SLC22A23, ZBTB48, RACK1, PCDHGB4, HS1BP3, SKP2, SPSB2, TRAPPC5, TTC4, PRKAR2B, LDHC, TALDO1, STN1, LDB3, PNO1, PCDHB16, EVA1C, NINL, MTMR14, CDK8, ACSS2, FGFRL1, KCNA10, CBR1, C1D, BCL6B, EEF1A1, GPATCH4, QNG1, METTL17, ALDOC, RIMKLA, UPRT, ILKAP, RASL12, ARMC1, FBXO4, AKR7A3, POF1B, RNF111, TLE6, CSPP1, CLEC12A, PPID, MCM10, PDLIM3, ZCCHC7, SEC16B, PDCD2L, ZNF169, BHMT2, SNRPA1, ARSA, MAGEE2, ARPC5, PPP1R15A, USP48, EEF1G, USP25, GPR173, TAS2R41, IFNA4, TWF1, EXOSC7, SERPINB11, CD44, NAP1L1, PCYT2, RPL13, CCM2, TRPC4AP, DOK6, SET, CA5B, CALCOCO2, GLB1, B3GAT3, NKD2, DNAAF2, PALM2AKAP2, PCDHB11, PLP1, ZNF317, PTPN9, SUSD3, ANGPTL2, SDF2, KLHL33, CCNJL, KLHL28, B3GNT2, KIF9, GSC, ACOX3, GCHFR, PRPF40B, DCAF5, MGRN1, ACOT6, PCOLCE2, MUC1, SMTNL2, PSAT1, TPPP, SLC22A6, TYW2, LARP1B, P2RX4, APOBEC3D, LRCH3, PA2G4, FOXR1, XAGE2, TRIM4, CDK11A, SPACA1, ALDH3B1, VASP, TMCC2, ASAH1, RAB37, CYP4A22, SLC38A6, PDLIM5, CFAP47, AURKAIP1, GDE1, SAMD4B, HPX, FAM131C, NECTIN3, BSCL2, EYA1, TPI1, FAM53C, COMMD1, LOXL1, SHMT2, RAB2B, ETV1, KCNQ2, RAB40A, MLLT11, PCDHGC3, FCGRT, PLVAP, TBC1D2B, UBE2E2, NR2C1, WNT10B, SMCO3, DNAJB4, C1R, MAPK10, CDX1, PACSIN1, SEL1L3, SLC25A22, TTLL1, GBP2, TNFRSF1A, APBB2, SSC5D, HIGD1A, MAPK13, TSSK1B, ODF4, PHTF1, MFSD11, ALOX15, GABRE, CERKL, FAS, UCHL1, SLC27A6, OLFM4, MYO1D, CRIP1, SLC16A11, ROMO1, SCGB1D1, PGAM2, GFUS, PHF19, MOGAT3, RAD51C, ELMO3, NUFIP1, ZRSR2, LCMT2, VCP, CCDC74B, MPPED1, MAGEA4, PHB1, THOC3, FDXACB1, OS9, PI4KA, DYNC1I2, OSGIN1, AP2S1, RBSN, CCDC107, TKT, LINGO1, LYPD1, C4BPB, SNX15, HLA-DRA, ATP2B2, ANXA2, TKTL2, NUDT1, RNASE3, MARVELD2, IQCH, LYPD4, SYNE4, MDK, ZNF408, CDC42SE1, ERLIN2, ACSF3, CLU, ADAM21, DOCK5, HTR1E, DCAF4L2, TPRA1, HAPLN3, CBFA2T2, DEFB104A, IGSF6, RPS14, BMP1, TRIP11, FBXW4, INSL6, HPCAL4, HSPD1, PTH1R, SRPRA, CLPB, FAM234B, GPR18, RNF141, RETREG1, SHC4, SULT1A1, CPLX3, CADPS, FBXO17, H2AX, MAS1, FERMT3, RHOT2, ZMAT4, WDR37, GARIN1A, CEACAM21, KCNAB2, RSPRY1, ARHGAP36, TRABD, CFAP20, RDH5, UBL5, FKBP7, PLEKHF1, COLEC11, FOXRED1, TMED6, KCTD13, SNRNP27, CD209, NSFL1C, CANT1, LACC1, PSMC3, HDAC11, CHRNA9, MGST3, ALPK1, MYF6, REEP2, TTLL3, TACR1, SPICE1, GJB7, NT5E, ATP1B3, DNASE2, OPN4, CTDSP2, BCAT1, TRPV5, CCDC97, ITFG2, GORASP1, IRF3, MMP28, NTAQ1, NOL12, CD33, ZNG1A, FAM167A, USP47, RAB3IL1, NECAP2, TNFRSF9, SELE, SERPINA10, TUBA1B, DOK3, APBB3, CPD, LRRC8B, EPB42, SAR1A, BNIP3, IL12RB1, COBL, PSME3, ENTREP3, MIGA2, MTHFD2, ZNF19, CLK2, ELMOD3, RBKS, EIPR1, SPINK2, GNRH1, ZNRD2, SENP6, GPN2, SYNC, NAPSA, SPIN1, ATP5MC3, CAB39L, SNIP1, EXOSC3, IMPA1, GATC, GDPD1, GTF2A1, RND2, ZCRB1, SGO2, CBLN4, OTUD6B, EXOSC8, PITHD1, CHD1L, H1-1, PDGFRB, PPIAL4G, PNKP, NSG2, EEF1D, VILL, GOT2, DENND2D, CDK18, CCNA2, TTLL2, R3HDML, FAM149B1, ALDH1L2, APEX1, BOLA2B, CD1E, LARP4, RLIM, TRPT1, LSP1, DDX20, SSX2, TTC1, TMPRSS5, PRODH, MPG, GBP1, SF3A1, SRPRB, AAGAB, DEFB121, RPL28, TUBA1A, DUSP19, SPINK4, NDUFS7, LYPD3, CPA6, GANAB, CDK6, HLA-DQA1, PIANP, RBM34, METTL21C, ASPA, OLFM2, MACROH2A2, TULP3, GRK6, ST3GAL5, SORD, UBA6, RAB3A, GRK2, MED1, RSAD2, H4C1, ALOXE3, CUL5, ATXN1, GABRA4, ANKRD1, TOMM22, WLS, NXPH2, AGT, ARPC1A, RABGGTA, APBA3, KIF16B, COL2A1, PPP6R2, ANTXR1, MYOZ2, DDX23, ATP6V1G1, ALG2, GDI1, ZSCAN31, RSRC1, THBS3, SLC22A9, STOX1, ACOT8, HOPX, CLIC5, APOA1, MCOLN3, GLUL, SMOC1, MINDY3, BCO1, ZNF2, BTBD9, VWA5A, GCNT3, TRIP6, TUBA3C, FBXO15, ART3, MRPL12, NCOA4, TUBA1C, ZC3H3, DCP2, CTBP1, UBE2E3, GLB1L3, DOHH, MRPL35, CHST10, LUM, FADD, TPST1, ANLN, VPS45, DCTN6, RALYL, EDIL3, AP1S2, GAA, KLHL20, TH, COPS7B, CLEC3A, CASP1, PCDHB7, POLH, ZNF562, LRP1, HLF, EIF4A1, PLK1, IL31RA, ZNF550, GTF2B, CDC42SE2, ZNF254, CENATAC, NLRX1, CDK13, IDH3G, HEXD, NEUROG3, ZNF35, IP6K2, CLEC18A, CDK4, TUBB, ASNS, IFNA6, PSKH2, GNB5, ST8SIA4, RFPL4B, GARIN2, MDH1, DYNC2I2, ADSS2, PCDHA4, ARID3A, SLC7A1, DPH7, B3GALNT1, DKK1, DUSP7, CFAP119, LDLRAD4, HLA-C, APPL2, AGTPBP1, APP, CIAPIN1, EDNRB, GNA15, TPH1, EPB41L2, LSM6, ACD, CDK3, CLDN7, KCNJ10, DPH3, ARPC1B, AKAP17A, PLPP1, GINM1, FGF19, GPRC5C, TRIM43, LRRC28, PDE6G, SAXO6, THTPA, AMTN, GAPDH, BIRC7, BBS1, BUB3, WDR1, CMPK1, C5AR2, ABHD16A, MEN1, FANCE, ST6GALNAC3, KLHL34, GGH, RPL18A, EIF3E, RPLP0, SNRNP35, NPM1, RBM4B, HOGA1, MTMR9, GGT7, CDKL5, SLC5A8, RAC2, SLC5A2, DGUOK, TSPAN33, SLC25A43, NPPA, TADA3, RCVRN, GSTA1, FHL3, CDK15, SMYD3, PLEKHA8, REPIN1, IFNL3, TMEM52B, HPRT1, TARDBP, PML, RHOJ, ZNF71, VPS39, FCRL5, PHF7, AZU1, CYP2C9, LRRC8E, BSG, POTEB, ZNF232, LSM14B, SYT17, CHRM4, BCCIP, ANKRD44, ANKRD10, ENPP7, KDM4B, TSR1, IL37, PRELID1, IL1R2, ARMC6, SPACA9, IFNG, ABCC11, SERPINA6, GNG11, NBPF3, PTPN20, HCFC2, UPP2, PLB1, SERPINA3, STXBP6, SAV1, MTHFS, SCGN, TIMCC, SLX1A, CCNI2, HLA-DMB, BSPRY, TMEM184A, TGM4, HJURP, PIGM, PRR11, NUS1, ZNF227, SCGB2A2, CD79B, FKBP3, OGFOD3, CRTAC1, STAP2, ICAM2, ZACN, AVIL, TMED2, PPP1R7, NR2E3, EPHA1, ASB9, CUEDC2, HLA-B, WDR77, NUP50, PTPRA, IL27RA, CSGALNACT2, SIRT4, BMERB1, TMEM70, SSBP2, DHRS9, CRISPLD2, TUBGCP4, HDAC10, CCDC120, TCAP, EML1, ETFBKMT, TAFA3, PHC1, RPL18, PUM3, VWA2, AMACR, RHOA, CA8, FNDC5, TTLL9, DNAJA1, PAFAH1B3, CCDC69, RBM42, NIFK, LYRM2, NXPH3, CLEC4E, TNFSF11, TUBB3, CEP83, PAK4, PSMD12, GDF9, GML, CHMP4A, SPMIP6, CDH8, CFAP210, TINAGL1, MTUS1, FAM194C, KLK11, CDK9, OXNAD1, TXNDC9, METTL21A, PES1, PFDN4, TAP2, SMPD1, TNFSF9, SDF4, PIP5KL1, CD1B, PPM1K, FMO5, CNPY2, ZSCAN1, LYG2, HLA-E, PBDC1, SALL2, CBR3, IFIT5, C1QB, RPS2, ARMCX1, OR3A1, ABHD2, ACBD7, CHMP5, STAU1, CDR2

Column: mmc5.xlsx-Table_S5-Unnamed_2
Caption: Supplementary Table S4
Genes (52): RAC2, TUBA1C, PPIA, TUBB2B, EIF4A1, EEF1A1, AK2, ANXA2, SLC25A3, CCT6A, PSAT1, LDHA, HNRNPA1, GAPDH, TUBB4A, ACTG1, NPM1, ENPP7, AKR7A2, PHB1, LDHB, RPL23A, HSPD1, ENO1, SNRPA1, RPL18, HSP90AB1, PGAM1, DYNC1I2, GLUL, NSFL1C, HSPA5, UBB, RPLP0, NUS1, HSP90AA1, TUBA1A, KRT38, RPL7, RALA, KRT8, EIF3L, SET, TUBB, RPSA, TUBB3, XRCC6, MUC20, HSPA8, ADAM21, ELOC, ASB9
